Paper: PMC13798285
Source: Rummagene, which extracts columns of genes from supplementary tables. Genes are given as human symbols even where the study used another organism, and not in the table's order.

Column: au6c00968_si_001.pdf-1-S21
Genes (5): RPS24, RPS29, RPS23, RPS25, RPS26
